Paper: PMC11116503
Source: Rummagene, which extracts columns of genes from supplementary tables. Genes are given as human symbols even where the study used another organism, and not in the table's order.

Column: 42003_2024_6326_MOESM3_ESM.xlsx-Table9-Table9_SMGs_as_identified_with_the_RNA-SMs_from_TCGA_CESC_dataset_presented_in_Fig_4A
Genes (14): ZP3, SMAD4, PIK3CA, PTEN, KRAS, KLF5, KMT2C, STK11, TP53, KMT2D, FBXW7, MUC16, FAT1, EP300

Column: 42003_2024_6326_MOESM3_ESM.xlsx-Table15-Table15_Percentage_of_the_tumors_that_harbor_RNA-SMs_in_selected_oncogenes_tumor_suppressors_across_32_cancer_types_presented_in_Fig_6
Genes (20): NOTCH1, ARID1A, ERBB3, BRAF, KMT2C, CHD4, NCOR2, PTEN, EP300, CTNNB1, CIC, IDH1, NCOR1, KRAS, FAT1, TP53, KMT2D, PIK3CA, CREBBP, APC

Column: 42003_2024_6326_MOESM3_ESM.xlsx-Table17-Table17_Number_of_patients_carrying_specific_gene_mutations_as_identified_by_RNA-SM_analysis_exclusively_in_TCGA_dataset_presented_in_Fig_8A
Genes (15): ERBB2, CDKN2A, NCOR2, USP8, CIC, CHD4, KEAP1, TP53, PBRM1, BCL9L, PIK3CA, NOTCH1, KMT2D, KRAS, FAT1
